Paper: PMC3962406
Gene lists read by software from the paper's tables and supplementary files (Rummagene). Names were converted to human gene symbols, whatever the organism studied; row order is not kept.

Column: pone.0092504.s004.xlsx-Sheet1-Table_S4_IPA_upstream_regulator_analysis_of_proteins_in_clusters_2_and_3_resulted_from_K-mean_analysis_of_log2_RE_116_114_and_log2_RKO_E_121_114_data_sets
Caption: which eight regulators with activation scores are listed in Table 3 (detailed information in **Table S4**)  IPA upstream regulator analysis of proteins in clusters 2 and 3 resulted from K-mean analysis of log2 RE, 116/114 and log2 RKO+E, 121/114 data sets. (XLSX)  Click here for additional data file
Genes (6): LEP, RXRA, CTNNB1, ACOX1, PPARA, NR1I2

Column: pone.0092504.s004.xlsx-Sheet1-Unnamed_5
Genes (31): CAT, ALDH2, ACOX1, FTCD, HACL1, GSTM1, PC, OAT, CA3, ALDOB, TF, CYP2E1, BHMT, HSPA5, ACAT1, HMGCS2, DBI, CPS1, POR, SCP2, KRT8, CBR1, VCP, ACSL1, PRDX1, FABP1, HADHA, ASS1, HSD17B10, GLUL, GPT

Column: pone.0092504.s004.xlsx-Sheet1-Unnamed_12
Genes (30): GLUL, CAT, RPLP0, HSD17B4, CYP2E1, TF, SCP2, KRT8, RGN, SOD1, HSP90B1, HSPA5, ACAT1, ECH1, EPHX2, HMGCS2, ACADVL, CBR1, ACSL1, GSTZ1, ASS1, BHMT, ARG1, ACOX1, CA3, SELENBP1, FABP1, EHHADH, PC, HADHA

Column: pone.0092504.pdf-4-Regulator
Genes (6): ACOX1, CTNNB1, LEP, MED1, RXRA, NR1I2
